Gene lists read by software from the paper's tables and supplementary files (Rummagene). Names were converted to human gene symbols, whatever the organism studied; row order is not kept.

Genes (5): TLR1, TLR2, TLR4, TLR6, TLR8
Column: diagnostics-13-00121.nxml--Gene_SNP

Paper: PMC9818199
